Gene lists read by software from the paper's tables and supplementary files (Rummagene). Names were converted to human gene symbols, whatever the organism studied; row order is not kept.

Genes (70): ADAM17, ARHGDIA, ARRDC3, ATF6, BABAM2, BAG4, BID, BIRC2, CASP10, CASP7, CASP8, CFLAR, CHUK, CLIP3, CSNK1A1L, EGFR, ELAVL1, EZR, FADD, FAS, FASLG, GRB2, GYS2, HNRNPD, HRG, IKBKB, IKBKG, INTS14, LTA, LTB, MAGEH1, MAPK1, MAPK8, MSN, MYOC, NSMAF, OPTN, PHAX, PRDX3, PRKCD, PSMD2, RFK, RHOA, RIPK1, RIPK2, RIPK3, RNF31, RNF8, SGTA, SHARPIN, SPATA2, SRC, STAMBP, SUMO1, SYNCRIP, TNF, TNFAIP3, TNFRSF1A, TNFRSF1B, TNFSF13, TNIP1, TNIP2, TRADD, TRAF1, TRAF2, TRIM25, TRPC4AP, UBE2I, UCHL1, USP2
Column: thnov10p10434s2.xlsx-2_Interactors_from_BioGRID-Unnamed_7
Caption: Supplementary table S1  Click here for additional data file

Genes (141): AKT1, ATR, BABAM2, BAG4, BCL10, BIRC2, BIRC3, CASP10, CASP2, CAV1, CBL, CCND2, CDC6, CDK6, CDKN2B, CHUK, CLIP3, CRADD, CSNK1E, CYBA, CYBB, CYLD, DAB2IP, DAPK1, DAXX, DHRS7, DOLK, DPH1, FADD, FANCD2, FBXO11, FGFR1OP2, FIRRM, FOXK1, FOXK2, FYN, GPR50, GPRC5B, GPRC5C, GRB2, GRK6, HSPA8, HTRA2, IKBKB, IKBKE, IKBKG, JAK1, JAK2, JPH1, KHDRBS1, KHNYN, KIDINS220, KIF14, KIF2C, LMBR1, LTA, MADD, MAP3K7, MAPK1, MCRS1, MOB4, MUC1, NFKBIL1, NOL3, NOX1, NSMAF, OTUD7B, PIK3CA, PIK3R1, PIP4K2B, PIP4K2C, PPP1CA, PRELID1, PRKCB, PRKCD, PSMD2, RABGEF1, RAC1, RBCK1, RFK, RIPK1, RNF138, RNF31, RNF8, RRP12, SCAI, SH3KBP1, SHARPIN, SIKE1, SLC39A1, SLC61A1, SLMAP, SOS1, SPATA2, SRC, STAT1, STK11, STRIP1, STRN, STRN3, STRN4, SUMO1, SYK, TAB2, TANK, TBC1D15, TBK1, THADA, TMC8, TNF, TNFAIP3, TNFRSF10B, TNFRSF1A, TNIP1, TNIP2, TNPO3, TPCN1, TRADD, TRAF1, TRAF2, TRAF3, TRAF6, TRAP1, TRPC1, TRPC4, TRPC4AP, TRPC5, TTYH3, UBB, UBC, UBQLN1, USP2, USP4, UTP15, UTP20, UTP6, VANGL1, VANGL2, XPR1, ZNF101, ZNF865
Column: thnov10p10434s2.xlsx-2_Interactors_from_BioGRID-Unnamed_8
Caption: Supplementary table S1  Click here for additional data file

Paper: PMC7482824
